Paper: PMC13597084
Gene lists read by software from the paper's tables and supplementary files (Rummagene). Names were converted to human gene symbols, whatever the organism studied; row order is not kept.

Column: elife-101386-fig6-data1.pdf-0-Unnamed_10
Genes (5): EWSR1, GAPDH, PRMT1, TAF15, TRA2B
